Paper: PMC10629916
Gene lists read by software from the paper's tables and supplementary files (Rummagene). Names were converted to human gene symbols, whatever the organism studied; row order is not kept.

Column: jfda-31-03-502.nxml--Metabolite
Caption: UPLC-Q-TOF-MS, though Progenesis-QI of the mass and MS/MS fragment analysis. Finally, a total of 1**6**  Identification of the metabolites from plasma negative ion mode after oral administration of JMS-95ENS1NS2NS3NS4NS5NS6
Genes (6): KRAS, LZTR1, NRAS, PTPN11, RAF1, SOS1
